Paper: PMC10919485
Source: Rummagene, which extracts columns of genes from supplementary tables. Genes are given as human symbols even where the study used another organism, and not in the table's order.

Column: medi-103-e37281.nxml-Table_2-Gene_symbol
Genes (7): HIF1A, TP53, ESR1, HSP90AA1, MYC, STAT3, AKT1
